Source: Rummagene, which extracts columns of genes from supplementary tables. Genes are given as human symbols even where the study used another organism, and not in the table's order.

Genes (7): ESR1, IL6, MAPK8, NFKB1, SRC, STAT3, TNF
Column: 41598_2025_Article_25133.nxml-Table_1-Name; 41598_2025_25133_MOESM1_ESM.xlsx-secondary_screening-Unnamed_1

Genes (19): BIRC2, CXCL8, ESR1, ESR2, FOS, IL18, IL1B, IL6, JAK1, JAK2, MAPK14, MAPK8, MYD88, NFKB1, PGR, PTGS2, SRC, STAT3, TNF
Column: 41598_2025_25133_MOESM1_ESM.xlsx-primary_screening-Unnamed_1

Genes (105): ABCB1, ACKR3, ADORA1, AKR1C2, BCHE, BDKRB2, BIRC2, BMP2, CA1, CA2, CA9, CCNE1, CD274, CDK2, CES1, CFD, CHEK1, CHRM4, CHRM5, CRYAB, CSNK1G2, CSNK2A1, CSNK2A2, CXCL8, CXCR1, DPP9, DRD2, ESR1, ESR2, F2, FAP, FGFR2, FOS, GBA1, GSTP1, HRH1, HRH4, HTR1F, HTR3A, HTR6, IL18, IL1B, IL6, JAK1, JAK2, JAK3, KCNA5, KEAP1, LTA4H, MAF, MAFB, MAOA, MAOB, MAPK14, MAPK8, MCHR1, MELK, MMP9, MPO, MYD88, NEFH, NEFL, NFATC1, NFE2L2, NFKB1, NLRP1, NMT1, NOS1, NOS2, NOS3, NR1H2, OPRD1, OPRK1, OPRM1, OSCAR, PAH, PARP2, PBK, PDE10A, PGR, PIM1, PIM2, PIM3, PNMT, POR, PPIA, PPP5C, PRKCH, PRKCQ, PRMT1, PRMT6, PRMT8, PTGS2, PTPN1, QPCT, ROCK1, ROCK2, RXRA, SHH, SIGMAR1, SRC, STAT3, TNF, WLS, XIAP
Column: 41598_2025_25133_MOESM2_ESM.xlsx-Sheet1-Unnamed_3

Genes (88): ABCB1, ACKR3, ADORA1, AKR1C2, BCHE, BDKRB2, BIRC2, BMP2, CA1, CA2, CA9, CCNE1, CD274, CDK2, CES1, CFD, CHEK1, CRYAB, CSNK2A1, CSNK2A2, CXCL8, CXCR1, DRD2, ESR1, ESR2, F2, FAP, FGFR2, FOS, GSTP1, HRH1, HTR1F, HTR3A, HTR6, IL18, IL1B, IL6, JAK1, JAK2, JAK3, KEAP1, MAF, MAOA, MAOB, MAPK14, MAPK8, MCHR1, MMP9, MPO, MYD88, NEFL, NFATC1, NFE2L2, NFKB1, NLRP1, NOS1, NOS2, NOS3, NR1H2, OPRK1, OPRM1, OSCAR, PAH, PARP2, PBK, PDE10A, PGR, PIM1, PIM3, PNMT, POR, PPIA, PPP5C, PRKCH, PRKCQ, PRMT1, PTGS2, PTPN1, ROCK1, ROCK2, RXRA, SHH, SIGMAR1, SRC, STAT3, TNF, WLS, XIAP
Column: 41598_2025_25133_MOESM2_ESM.xlsx-Sheet1-Unnamed_7

Genes (10): CXCL8, IL18, IL1B, IL6, JAK1, JAK2, JAK3, MYD88, NFKB1, TNF
Column: 41598_2025_25133_MOESM3_ESM.xlsx-Sheet1-Unnamed_8

Genes (459): ACKR1, ACP5, ADAM28, ADAMDEC1, ADCY7, ADCY9, ADGRA3, ADGRL2, AFF1, AGRN, AIF1, AIM2, ALCAM, ALDH1A1, ALOX5, ALOX5AP, AMOTL2, ANXA3, APLP2, APOBEC3G, APOC1, APOE, APP, APPBP2, AQP3, ARHGAP25, ARHGAP29, ARHGAP4, ARHGAP45, ARHGDIB, ARHGEF6, ARID5B, ARL4C, ATP6V1D, ATP8A1, B2M, BCL2A1, BEX4, BIRC3, BST2, BTBD3, BTG1, BTK, BTN3A1, BTN3A2, BTN3A3, C1QB, C1R, C1S, C2, CA12, CASP1, CASP4, CAV1, CAV2, CBS, CBX1, CCDC69, CCL18, CCL19, CCL2, CCL21, CCL3, CCL4, CCL5, CCL8, CCN2, CCND1, CCR1, CCR2, CCR7, CD14, CD163, CD164, CD19, CD2, CD24, CD247, CD27, CD37, CD38, CD3D, CD44, CD48, CD52, CD53, CD69, CD74, CD79A, CD79B, CD83, CD8A, CD9, CDC50B, CDH11, CFB, CITED2, CLDN3, CLEC2B, CLIC5, CLN5, CNTN6, COL16A1, CORO1A, CPD, CPE, CPQ, CPVL, CR2, CRLF3, CRYAB, CRYBG3, CSF2RB, CST7, CSTA, CTSC, CTSH, CTSK, CXADR, CXCL10, CXCL11, CXCL12, CXCL13, CXCL9, CXCR4, CXCR6, CYBB, CYP1B1, DAPK2, DDIT3, DLG5, DOCK2, DRC3, DSP, DSTN, DUSP2, DUSP4, DYRK3, ECI1, EDN3, ELF4, EMP3, ENPP1, ENPP2, ENTREP1, EPCAM, EPOR, ESD, ETV1, EVI2A, EVI2B, EZH2, F13A1, FAT1, FCER1G, FCGBP, FCGR2A, FCGR2B, FCGR3A, FCMR, FGF7, FGFR2, FGL2, FHL1, FLI1, FOXE1, FYB1, G0S2, GATM, GBP2, GCH1, GEM, GJA1, GLB1L2, GLRX, GM2A, GMFG, GNAS, GNLY, GOLGA8A, GPM6A, GPNMB, GPR18, GPR183, GPRASP1, GPRC5A, GPSM3, GPX3, GZMA, GZMB, GZMK, HCK, HCLS1, HHEX, HIRA, HLA-A, HLA-DMA, HLA-DMB, HLA-DOB, HLA-DPA1, HLA-DPB1, HLA-DQB1, HLA-DRA, HLA-DRB4, HLA-E, HLA-F, HLA-G, HMOX1, HOMER1, HOPX, HSD17B6, ICAM3, ICOS, ID1, ID4, IDO1, IFI16, IFI44L, IFIT3, IFITM1, IFNAR2, IFRD1, IGSF1, IKZF1, IL10RA, IL23A, IL27RA, IL2RB, IL2RG, IL32, IL4R, IL6, IL7R, INHBB, INPP5D, INPP5J, IRF1, IRF4, IRS1, ISG15, ITGA4, ITGAL, ITGB2, ITK, JCHAIN, KANK1, KCNAB1, KCNJ15, KCTD12, KIF11, KLRB1, LAMB1, LAMP3, LAPTM5, LBR, LCK, LCP1, LCP2, LDOC1, LEF1, LGALS2, LILRA4, LILRB4, LMNB1, LMO3, LPXN, LRP2, LRRN3, LSP1, LTB, LTF, LY86, LY96, LYN, LYZ, LZTS3, MAGI2, MAN2B2, MAOA, MAP4K1, MARCKS, MBNL1, MCFD2, MICB, MMP9, MNDA, MPPED2, MS4A1, MT1A, MT1E, MT1F, MT1G, MT1X, MTHFD2, MX2, MXRA7, MYL9, MYO10, MYO5A, NCF4, NCKAP1, NDC80, NDUFA5, NEBL, NECTIN3, NKX2-1, NME5, NR3C2, NTRK2, OAS1, OBSL1, OCLN, OLFML2A, OLR1, P2RX5, PALLD, PAX8, PBX1, PBX3, PDE3B, PDE4B, PDE8B, PDLIM1, PEBP1, PEX19, PFN2, PGAP1, PGRMC1, PHYH, PIM2, PLAAT4, PLCE1, PLCG2, PLEK, PLOD2, PLPP3, PLS3, PLTP, PLXNC1, POU2AF1, PPL, PPP1R13B, PPP1R16B, PRKCB, PRKCI, PRPSAP1, PSMB10, PSMB8, PSMB9, PSPH, PTGDS, PTPN13, PTPN22, PTPN7, PTPRC, PTPRCAP, RAB36, RABGAP1L, RAC2, RASGRP1, RASSF2, RBPMS, RDX, RGS1, RGS13, RGS2, RHOBTB3, RHOH, RIOX2, RIPOR2, RNASE6, RUNX3, S100A4, SAMHD1, SASH3, SDC2, SECISBP2L, SEL1L3, SELENBP1, SELL, SEPTIN6, SERPINE2, SERPINF1, SERPING1, SH2D1A, SKAP2, SLA, SLAMF1, SLC25A4, SLC26A4, SLC4A4, SLC5A3, SLC7A5, SLC7A7, SLCO2B1, SORL1, SP110, SP140, SPINT2, SPOCK2, SRGN, ST3GAL5, ST6GAL1, STARD13, STAT1, STAT4, STC1, STK10, STK17A, STK17B, STX12, TAP1, TBX2, TBXAS1, TCF7, TCL1A, TFF3, TGM2, THBS2, TIMP1, TLE2, TMC6, TMEM131L, TMSB10, TMSB4X, TMT1A, TNC, TNFAIP2, TNFAIP3, TNFRSF11B, TNFRSF17, TNFRSF1B, TNFSF10, TOMM20, TPM1, TRAF1, TRAF3IP3, TRAF5, TRIM14, TSHR, TUBB2A, TXNL1, TYMP, TYROBP, UBE2L6, UGCG, VAV1, VCAM1, VEGFA, VEGFC, VNN2, VOPP1, VSIG4, VSTM4, WARS1, XAF1, XPA, YME1L1, ZAP70
Column: 41598_2025_25133_MOESM5_ESM.xlsx-GSE29315-Unnamed_6

Paper: PMC12595059
